Paper: PMC8722274
Source: Rummagene, which extracts columns of genes from supplementary tables. Genes are given as human symbols even where the study used another organism, and not in the table's order.

Column: 12885_2021_Article_9033.nxml--Genes
Caption: screened out 11 prognosis-associated FRGs for the construction of the prognosis model, including CARS, FANCD**2**  Selected features and associated weights in the prognosis model from the TCGA cohortCARSFANCD2ACSL4CISD1SLC1A5SLC7A11MT1GCDKN1AFDFT1GLS2NCOA4
Genes (11): FDFT1 SLC1A5 CISD1 ACSL4 NCOA4 SLC7A11 FANCD2 CARS1 MT1G GLS2 CDKN1A
